Gene lists read by software from the paper's tables and supplementary files (Rummagene). Names were converted to human gene symbols, whatever the organism studied; row order is not kept.

Genes (70): ATM, NTRK1, IDH2, ESR1, NF1, MTOR, GNAS, IDH1, TERT, NPM1, RB1, NRAS, ROS1, MAPK3, ARAF, MAPK1, SMAD4, JAK2, APC, ARID1A, CCND1, CCND2, FGFR1, BRCA2, PDGFRA, MPL, RAD51, BRCA1, TP53, GNAQ, EZH2, DDR2, CDKN2A, EGFR, ALK, JAK3, RAF1, NOTCH2, FGFR2, CDK6, HRAS, GNA11, NTRK3, AR, NFE2L2, TSC1, RET, NOTCH1, KRAS, PTPN11, VHL, MYC, CTNNB1, AKT1, FGFR3, BRAF, KIT, SMO, PTEN, HNF1A, MAP2K1, MAP2K2, ERBB2, CDK4, FBXW7, CCNE1, MET, MLH1, STK11, PIK3CA
Column: v1.xml-eTable_1-Gene

Paper: PMC8238806
